Source: Rummagene, which extracts columns of genes from supplementary tables. Genes are given as human symbols even where the study used another organism, and not in the table's order.

Genes (8): SLC38A3 SLC38A5 SP1 SP2 SP3 SP4 SP5 SP6
Column: gkx755.nxml--Sample
Caption: by phased noise. All datasets resulted in fully reconstructed sequences with 100% recall (Table **2**)  Sequence reconstruction accuracy and Kullback-Leibler divergence between known and predicted frequency distributionSensitivitySN1SN2SN3SN4SN5SN6SpecificitySP1SP2SP3SP4SP5SP6

Paper: PMC5737798
